Paper: PMC9008486
Source: Rummagene, which extracts columns of genes from supplementary tables. Genes are given as human symbols even where the study used another organism, and not in the table's order.

Column: fimmu-13-805076.nxml--Name
Caption: Waltham, MA, Cat. No.: S0323. The primers used in the study are listed in **Table 1**  Primer sequences used for PCR analysisTRPM4TRPV1TRPV4MYOCAQP1GAPDH
Genes (6): MYOC, GAPDH, TRPM4, TRPV4, AQP1, TRPV1
